Paper: PMC7788242
Gene lists read by software from the paper's tables and supplementary files (Rummagene). Names were converted to human gene symbols, whatever the organism studied; row order is not kept.

Column: main.nxml--Hepatokine
Caption: Activin-E is elevated in the livers and serum of humans with obesity and NAFLD (**Table 1**)  Known hepatokines and their role in metabolism and diseaseActivin-EANGPTL3ANGPTL4ANGPTL6ANGPTL8Fetuin-AFGF21FollistatinGDF15HepassocinIGF1LECT2Lipocalin 13Selenoprotein-PSMOC1Tsukushi
Genes (9): SMOC1, FGF21, ANGPTL6, ANGPTL8, IGF1, ANGPTL3, ANGPTL4, LECT2, GDF15
